Paper: PMC6941325
Source: Rummagene, which extracts columns of genes from supplementary tables. Genes are given as human symbols even where the study used another organism, and not in the table's order.

Column: 12929_2019_Article_599.nxml--Protease
Caption: for on-site and peripheral proteolytic alterations. 15 protease candidates were identified in bile and **2**  Proteases predicted by in silico protease mapping to peptide markers included in the CCA-specific bile and urine proteomic models. Analysis was carried out for bile and urine peptide markers independent from each other. Differences in the predicted activities between the case and control groups are represented by the fold change between the ion signals of the protease associated peptide substrates in the case and control groups. Fold change calculations are based on the following principles: Ion signals for the CCA peptide markers are extracted from the normalized peptide lists of individual samples as described in the methods section. Protease prediction is performed on the set of CCA peptide markers for each individual patient. CCA peptide markers for which the N- or C-terminal amino acid sequence motif could be attributed to the same protease were integrated by their ion signals to calculate the proteolytic activity of that protease in one patient. In a final step, proteolytic activity of a protease is integrated over all patients of one group and group wise compared to generate the final list of differences in protease activities based on the peptides ion signal distributions in the case versus the control patient group. P values were calculated by the Mann Whitney U test. Abbreviations: BBD benign biliary disease, CCA cholangiocarcinoma, PSC primary sclerosing cholangitisCCA case groupADAMTS4CMA1KLK4CASP1KLK6
Genes (5): ADAMTS4, CASP1, CMA1, KLK4, KLK6
